Paper: PMC4736225
Source: Rummagene, which extracts columns of genes from supplementary tables. Genes are given as human symbols even where the study used another organism, and not in the table's order.

Column: BMRI2016-6504593.nxml--Target
Genes (8): AKT3, ANGPTL1, BCL9, SETD2, SMAD5, TNFRSF11B, TP53, VEGFA
